Paper: PMC13668754
Source: Rummagene, which extracts columns of genes from supplementary tables. Genes are given as human symbols even where the study used another organism, and not in the table's order.

Column: Table5.xlsx-Suppl4-Unnamed_1
Genes (177): ABLIM3, ABTB2, ADAM28, ADAMTS9, ADCY1, AGMO, AGR2, AIFM3, ALDH1A2, AMIGO2, ANKRD13B, ANKRD33B, ANKS1B, APBB1IP, APCDD1, APOBR, ARHGAP20, ARHGAP42, ARL4A, ASS1, ATF7IP2, ATP8A2, BMP5, BTNL3, CACNA1D, CACNG4, CADM2, CADPS, CAMK1D, CASR, CCR2, CD53, CD8B, CELF4, CGNL1, COL23A1, CPNE4, CRYL1, CSF2RB, CYBRD1, DLG2, DNM3, DOCK10, DOCK2, DPYSL5, DTX1, ECHDC3, EDN3, EGR4, EMILIN2, ESR1, ETV5, EYA2, FAM107B, FAM78A, FAT1, FBLN7, FBXL7, FBXO2, FCGR2A, FGA, FGF12, FGFR3, FHIP1A, FMN1, FMN2, FMO5, FREM1, FRMD4A, FRRS1L, GALNT5, GLIS3, GLP2R, GNAL, GPM6A, GRIK3, GRIN2C, GZMA, HGD, HMGCS2, HOPX, HS3ST1, HS6ST3, HTR4, HYCC1, ICAM3, IL2RB, IL36R, IRF4, ISLR2, ITGAM, KCNH2, KHDRBS3, KIAA1549L, KIRREL3, KIT, KNDC1, LAMA1, LAMA3, LGR5, LRIG1, MAP3K5, MAP6, MAPRE2, MEIS2, MPST, MREG, MUC3A, NAALADL1, NAV3, NCAM1, NFATC1, NOL3, NPAS3, NPTX2, NR5A2, NREP, NRXN2, NTM, OBSCN, OPLAH, OSBPL3, OTULINL, PARM1, PDE11A, PEPD, PID1, PIEZO2, PKHD1L1, PLD5, PON3, PPM1L, PPM1N, PRR5, PSD3, PTER, PTPN13, RAB38, RARRES1, RBP4, REG4, RGS3, RIN1, RNASE6, RUNX1, RXFP4, SACK1B, SACK1F, SCUBE1, SDK2, SELENOP, SEMA6D, SERGEF, SGK1, SH2D2A, SHISA9, SKAP1, SLC27A6, SLC37A2, SORCS1, SORCS2, STUM, STX1B, SUSD2, SYT13, SYT16, TAF4B, TESPA1, TM7SF2, TMEM132D, TRIM9, TRPC4, TRPM2, TST, UGT2B7, USH2A, WDR7
